Paper: PMC12203409
Gene lists read by software from the paper's tables and supplementary files (Rummagene). Names were converted to human gene symbols, whatever the organism studied; row order is not kept.

Column: JCMM-29-e70671-s001.xlsx-ECGs-Efferocytosis_Core_Genes_ECGs
Genes (8): HAVCR2, CD24, HAVCR1, CD47, TIMD4, AXL, MERTK, TYRO3
